Gene lists read by software from the paper's tables and supplementary files (Rummagene). Names were converted to human gene symbols, whatever the organism studied; row order is not kept.

Genes (5): AHCYL1, KIAA1217, CCDC6, BICC1, PPHLN1
Column: ott-14-5145.nxml--Partner_Gene_Protein

Paper: PMC8550543
